Paper: PMC6283526
Gene lists read by software from the paper's tables and supplementary files (Rummagene). Names were converted to human gene symbols, whatever the organism studied; row order is not kept.

Column: pone.0208273.s020.xlsx-Proteins_subset_for_FN_rate-gene
Caption: be considered true non-responders in CETSA (S2D Fig and S6 and S7 Plots and **S9 Table**)  Protein subset for false negative rate analysis in NADPHITDR52 and NADPHITDR58.Relates to S2D Fig and S6 Plot.(XLSX)  Click here for additional data file
Genes (38): AKR1A1 AKR7A2 BLVRA BLVRB CAT CRYZ CRYZL1 DCXR DECR1 DHRS11 FASN G6PD GFUS GMDS GMPR GRHPR GSR HSDL2 IDH1 IDH2 KIAA1191 MAT2B ME1 MECR MICAL3 NADK NADK2 NAXD NAXE PGD POR PTGR2 PYCR2 PYCR3 SPR TP53I3 TXNRD1 TXNRD2
